Paper: PMC10108821
Gene lists read by software from the paper's tables and supplementary files (Rummagene). Names were converted to human gene symbols, whatever the organism studied; row order is not kept.

Column: 12916_2023_2838_MOESM1_ESM.docx-0-Gene_name
Caption: nilotinib, and high-levels of cardiotoxicity (sorafenib, sunitinib and ponatinib) based on literature reports (Table S**1**)  Additional file 1: Table S1. An introduction to the pharmacology and toxicology of TKI drugs of different cardiotoxicity levels. Table S2. Endoplasmic reticulum stress gene markers under different conditions of sorafenib. Table S3. The ARRIVE checklist
Genes (7): XBP1 DNAJB9 TRIB3 CHAC1 DDIT3 ATF4 ATF6
